Paper: PMC6205609
Source: Rummagene, which extracts columns of genes from supplementary tables. Genes are given as human symbols even where the study used another organism, and not in the table's order.

Column: pone.0206609.s001.docx-3-Primers_and_probes
Caption: report sheet. The participants were requested to operate strictly according to the operation protocol (**S1 File**)  Protocol and results.Protocol and results of inter-laboratory collaborative validation trial for species specific real-time PCR assays of porcine and chicken-derived material in meat products.(DOCX)  Click here for additional data file
Genes (6): C4A, C6, C7, C2, C3, C5
